Paper: PMC7268325
Source: Rummagene, which extracts columns of genes from supplementary tables. Genes are given as human symbols even where the study used another organism, and not in the table's order.

Column: 12881_2020_1057_MOESM2_ESM.docx-0-Gene
Caption: Twenty-two genes have been identified related to FA (Table S**1**)  Additional file 2: Table S1. Details of 22 FA-related genes
Genes (21): FANCA, FANCF, BRIP1, FANCG, FANCI, BRCA1, UBE2T, RFWD3, FANCE, RAD51C, MAD2L2, FANCC, FANCB, FANCL, BRCA2, SLX4, XRCC2, RAD51, PALB2, ERCC4, FANCD2

Column: 12881_2020_1057_MOESM2_ESM.docx-0-HGNC_symbol
Caption: Twenty-two genes have been identified related to FA (Table S**1**)  Additional file 2: Table S1. Details of 22 FA-related genes
Genes (22): SLX4, FANCE, RAD51C, RFWD3, FANCA, XRCC2, UBE2T, FANCF, PALB2, FANCD2, FANCI, RAD51, FANCL, FANCG, FANCB, BRCA2, BRIP1, ERCC4, MAD2L2, BRCA1, FANCC, FANCM

Column: 12881_2020_1057_MOESM4_ESM.docx-0-Unnamed_1; 12881_2020_Article_1057.nxml--Gene
Caption: Rigorous criteria were adopted in the process of criminal variant identification (Table **3**)  Additional file 4: Table S3. Mutation interpretations
Genes (6): FANCE, FANCB, FANCC, ERCC4, FANCA, FANCD2
